Source: Rummagene, which extracts columns of genes from supplementary tables. Genes are given as human symbols even where the study used another organism, and not in the table's order.

Genes (7): CXCR3 PTPRC CD8A CD4 CCR6 CD38 CCR7
Column: fimmu-15-1413233.nxml-Table_2-Antibody

Paper: PMC11368771
